Paper: PMC8042337
Gene lists read by software from the paper's tables and supplementary files (Rummagene). Names were converted to human gene symbols, whatever the organism studied; row order is not kept.

Column: datasheet1.docx-2-Gene
Caption: Click here for additional data file
Genes (5): GAPDH, ICAM1, IL10, IL18, IL6
